Source: Rummagene, which extracts columns of genes from supplementary tables. Genes are given as human symbols even where the study used another organism, and not in the table's order.

Genes (94): SS18L2, NME9, HEMK1, CDC20B, RNPEP, CAV2, URAD, TMEM253, FAM81B, MMUT, ZNF219, NEK1, PYROXD1, MOGAT3, EPHX4, HOMER1, RBM47, CLP1, CYB5D1, KLHL22, AGAP2, ZDHHC5, YPEL4, MYH15, KIAA1614, SPINT1, NAT16, KRAS, EED, ETFRF1, CASP14, PI4KB, KATNB1, BTN3A3, GPR146, KLK10, GPRC5C, YPEL5, CFAP65, JAK3, LCN10, ACTG2, CXCL2, ZNF382, IZUMO1R, ZNF567, CTXN2, H2BC4, DAZL, TMEM88, TAC1, BRDT, NOX4, UCHL3, DNAI2, CHAF1B, CHD7, TSPAN31, ARHGAP22, ARL14EP, GOLIM4, TSNAX, SCN1B, GNPAT, ZNF850, TIMM17A, SULF1, KIFC3, DZIP3, B3GNT5, CENPQ, OR11G2, DHX40, UBE3A, RSPO4, NPTXR, MTDH, NCOA1, WASHC2C, ARHGEF2, RSRC1, ZNHIT2, MORC3, TFAP2D, DMBT1, BPHL, ZNF687, RFTN1, UBQLN4, CPLANE2, SEC24B, OR10J5, ZFAND4, TFDP1
Column: zsac287_suppl_supplementary_tables.xlsx-Table_S7-Table_S7_MAGMA_gene-based_tests
Caption: lifestyle, demographic, and employment covariates. Demographic characteristics of the GWIS sample are presented in **Supplemental Table 1**  Click here for additional data file

Genes (93): CDC20B, BRDT, ZDHHC5, EPHX4, ZNF382, CAV2, RSPO4, RBM47, CHAF1B, SCN1B, MTDH, MOGAT3, ZNF219, KIAA1614, KLK10, RFTN1, LCN10, ZNF687, WASHC2C, EED, ACTG2, SULF1, CENPQ, NEK1, IZUMO1R, CPLANE2, TMEM88, NOX4, HOMER1, ZFAND4, TFAP2D, KLHL22, SEC24B, TAC1, ZNF567, TMEM253, MYH15, NPTXR, AGAP2, DHX40, DNAI2, OR10J5, PI4KB, CASP14, ARHGAP22, ZNHIT2, BTN3A3, KIFC3, KRAS, ZNF850, KATNB1, RNPEP, TSNAX, CHD7, UBE3A, GPRC5C, NCOA1, YPEL5, UBQLN4, JAK3, TSPAN31, SPINT1, DZIP3, CTXN2, NME9, CLP1, RSRC1, OR11G2, GPR146, BPHL, FAM81B, HEMK1, ETFRF1, B3GNT5, YPEL4, MORC3, CYB5D1, URAD, TIMM17A, UCHL3, DMBT1, PYROXD1, ARHGEF2, CFAP65, DAZL, MMUT, ARL14EP, SS18L2, TFDP1, CXCL2, GOLIM4, NAT16, GNPAT
Column: zsac287_suppl_supplementary_tables.xlsx-Table_S7-Unnamed_9
Caption: lifestyle, demographic, and employment covariates. Demographic characteristics of the GWIS sample are presented in **Supplemental Table 1**  Click here for additional data file

Genes (13): GRM2, GRM6, GRM8, GRM4, GRM7, GRM1, GRIK3, TRPM1, GRM3, GRM5, HOMER3, HOMER1, HOMER2
Column: zsac287_suppl_supplementary_tables.xlsx-Table_S8-Table_S8_MAGMA_GWIS_enrichment_in_g_protein-coupled_glutamate_receptor_signaling_pathway
Caption: lifestyle, demographic, and employment covariates. Demographic characteristics of the GWIS sample are presented in **Supplemental Table 1**  Click here for additional data file

Paper: PMC9995784
